Paper: PMC7131892 (part 219 of 222)
Gene lists read by software from the paper's tables and supplementary files (Rummagene). Names were converted to human gene symbols, whatever the organism studied; row order is not kept.

Column: NIHMS1554664-supplement-Sup_DataSet_6.xlsx-GO_Astro_ALS-Unnamed_54
Genes (90): ABHD17B, ABL1, ACAN, ADCYAP1R1, AKR1B1, ALDH1B1, APRT, ARL2BP, ATG14, BCL2, BMP10, CALM2, CD2BP2, CHRNA10, CHRND, CLCN2, CLSPN, CNOT1, COL16A1, CPM, CTDNEP1, CTRB2, CTU2, CXCL8, ECI2, EIF2AK4, EOMES, FA2H, FAT4, FBH1, FKBP11, FMNL3, FOXA2, FSHB, FXYD3, GBF1, H2BC18, H3C14, HDAC2, HES1, HKDC1, HP1BP3, IGF1R, IL1B, ITPR1, JUP, KCNC1, KIF3B, KNSTRN, LAT, MAGOHB, MAN1A1, MEF2C, NAMPT, NDRG4, NHERF1, NKX2-5, NUTF2, OPA1, OSM, PACRG, PAQR3, PATZ1, PGAP2, PIK3CA, PPARGC1A, PSAP, PTPN1, PVR, PXDNL, RBPJ, RP1, RTN2, SEMA7A, SKP1, SMAD3, SNAP25, SOX17, SSC5D, ST8SIA2, STAM2, TAF12, TAOK1, TBC1D15, TBX1, TF, UBE2V2, UBN1, WDR48, YY1

Column: NIHMS1554664-supplement-Sup_DataSet_6.xlsx-GO_Astro_ALS-Unnamed_55
Genes (88): ADIRF, AMBP, APOB, ARF1, ARF6, ARL2BP, ASIP, ATP1A1, ATP1B2, BCL10, BMP8A, BRMS1L, CALB1, CAMK2D, CCDC47, CD1E, CD36, CHRNA1, CHST2, CIDEA, CIDEB, COL9A3, CRYAB, CTNNA3, DBF4B, DDO, DLG4, DUOX1, DUSP16, DVL1, EP300, FERMT2, GAB1, GLCE, GNB2, GORASP1, GPI, GPRC5B, H2AJ, HAT1, HEYL, HK1, HYAL1, INO80, IRAK4, KCNH4, KCNIP3, KL, LGALS7, LILRA4, MAPK1, METTL16, MIS18BP1, MTOR, NAA50, NOX4, NR1D1, PDGFB, PGM1, PIGF, PIGK, PIN1, PRKCD, PRMT1, PROM2, PROX1, PTK2, PYCARD, QTRT1, RAB10, RAD23B, RGS14, ROBO1, RTN4, SCRN1, SLC9A4, SMPD3, SNAI1, SPTA1, STRN3, TCAP, TGFB2, THBS4, TMEM175, TRIM71, UST, VIL1, ZNF415

Column: NIHMS1554664-supplement-Sup_DataSet_6.xlsx-GO_Astro_ALS-Unnamed_56
Genes (86): ACOT6, ADORA1, ADORA2A, ADPGK, APOA2, ARID1A, ARPP19, ATG10, ATP13A2, B3GAT2, BMP7, CCL11, CD63, CDKN2D, CLASP1, CNP, CPEB3, CRYM, CSK, CSNK2A1, CTSV, CTTN, DND1, DOK1, DUSP12, DUSP19, FGF6, FKBP10, GAL3ST3, GJC2, HSPA8, IL1A, INO80, KCNA5, LDLR, LYN, MAP3K1, MAPK13, MCOLN1, MDH1B, MICALL2, MIS18BP1, MT3, NAA60, NLGN1, NPY2R, NTS, NUP107, OXTR, P2RX4, PARK7, PIGM, PJA2, PLRG1, PNPLA2, PPP1R13L, PPP3CA, PRODH, RASA1, RBPJ, RLN2, RYR1, SAP30, SCN4B, SERPIND1, SET, SGO1, SIN3A, SIX4, SKIL, SLC25A24, SMARCA4, SPRY1, STC2, SUMO1, SYNDIG1, SYNGR2, TAF10, TENM3, TGFB1, THRA, TMEM108, TSC2, USP6, XCL1, ZNF536

Column: NIHMS1554664-supplement-Sup_DataSet_6.xlsx-GO_Astro_ALS-Unnamed_57
Genes (82): AHI1, AKR1B1, ASPH, AVP, BCR, C1QTNF3, CAV3, CCL20, CD81, CHMP1A, CHRND, CHST1, CITED2, CLIP1, CTSH, CTSS, CXCR6, DPP6, DUSP7, E2F1, E2F8, EFEMP1, EPS15, ESRRA, FBXO2, FBXO7, GCNT2, GIMAP7, GJC3, GNAS, GRIN3B, HACD3, HAS1, HELLS, HIF1A, HK3, HOMER1, HSPD1, HSPE1, IDH1, JAK2, KCNMB1, LGALS1, LRRC4, MAN2A1, MOBP, MUC6, NCOA6, NEURL1, NLGN2, NMT2, NPFF, NUDT19, OLIG2, PDIA6, PKD2, POR, PRCP, PRR5L, PRXL2C, RLN1, ROR2, SCARF2, SESN2, SLC17A7, SLC26A4, SMAD3, SPDYA, SRSF9, STARD9, STX4, SUMF1, SYT5, TMEM33, TRPM4, TRPS1, TSHB, TWIST1, UBB, UBE4B, UCN, XPA

Column: NIHMS1554664-supplement-Sup_DataSet_6.xlsx-GO_Astro_ALS-Unnamed_58
Genes (81): ABCG1, ABL1, ACTB, ADIG, AKR1C1, AMACR, ARRB2, ARSA, BCL2L10, CCL19, CD226, CDKN2D, CEBPB, CENPT, CHMP5, CHRNA1, CLCN3, CLSTN1, CNGA4, COQ9, CPNE3, CTNNA3, DCTN4, DEFA1, DKKL1, ESD, ETV5, FANCC, FZR1, GALM, GGH, GREM1, GRM7, GRP, GSK3B, GYG1, HBEGF, HMOX1, IL1R1, ITPR1, KCNC4, KLF5, MAD2L2, MDM2, MTHFD1L, MYL1, MYRIP, NFE2L2, OGDH, P2RX1, PCSK9, PDYN, PLCB1, PPP1R1B, PPP1R9B, PRKAA1, PRKAA2, PTGES3, PYURF, RIPK2, RRS1, SCYL2, SEMA5A, SLC26A3, SLC35D2, SOS1, SOX17, SPRED1, SRSF3, SUGCT, SYT17, TAF12, TAF1L, TBC1D5, TOP2A, TRPM4, UBR5, WNT7A, ZDHHC7, ZEB2, ZNF236

Column: NIHMS1554664-supplement-Sup_DataSet_6.xlsx-GO_Astro_ALS-Unnamed_59
Genes (76): ADD1, ANO1, ANXA2, AP3B2, BRCA2, C1QBP, CCDC137, CCNB1, CD63, COL5A1, CTSB, CYGB, DLG1, DUOXA1, DUSP18, EDEM3, EIF4A3, EPHB1, EPHB2, ERRFI1, FAM3D, GADD45B, GBP3, GCKR, GOLPH3, GORAB, H3-3B, HBEGF, HPN, HSPA9, IL10, IL18, IVNS1ABP, JAG1, KCNA5, KCND3, KCNE2, KCNQ4, LMOD2, LRRN3, LYN, METTL8, MMUT, MPP2, MPPE1, MT3, MYL6B, MYORG, NAA60, NFAT5, NKX3-1, ONECUT1, P2RX7, PCNA, PDCD10, PDGFB, PGAM2, PLOD3, PPP3CA, PREPL, RBP7, RBSN, RELA, SELENOS, SERPINA3, SORL1, SPX, TGFB1, TRPM7, TRPS1, TXN2, UGCG, VRK3, WNT10B, WSCD1, XCR1

Column: NIHMS1554664-supplement-Sup_DataSet_6.xlsx-GO_Astro_ALS-Unnamed_60
Genes (76): ACTG1, ANKZF1, APAF1, APC, APOL1, ARRB1, ASF1B, BCL2A1, CASP9, CCR9, CD300A, CDK5R1, CGA, CHST13, CRABP1, CRKL, CRYAB, CTCF, DDIT3, DOCK9, DUOXA2, ENPEP, FASLG, FBLL1, FBP1, FBXO6, FGF1, GABRP, GBGT1, GBP1, GNAO1, GOLGA7B, GPRC5B, HIF1A, HNRNPD, KCNH3, LIM2, LRRC38, LRRN1, MEN1, MR1, MYO6, NASP, NCOA3, NDUFB2, NOP53, NPFF, NUP155, OLFM3, OVGP1, OXT, PON3, PRKAA1, PRKD2, PSME3, PTGDS, PTGES2, RAB11A, RARA, RELA, REXO2, RTN4, SH3GL1, SHOX2, SLC6A4, SMPD1, ST8SIA4, STK39, TAF1L, TBC1D14, TIAM1, TMT1A, TNFAIP3, TRPV1, USP47, VEGFB

Column: NIHMS1554664-supplement-Sup_DataSet_6.xlsx-GO_Astro_ALS-Unnamed_61
Genes (75): ADCYAP1, ADD1, AGT, AKR1B1, AMIGO3, ANKRD17, APP, ASPA, ATAD1, BLOC1S6, CCNB1, CD86, CD96, CENPK, CHST15, CHSY1, CLDN5, CMKLR1, CSNK1A1, CSPG5, DPEP3, DUOX2, DYNC1LI2, EGF, EGR1, FGF14, FH, FKBP8, FOXF1, FOXRED2, GSKIP, IDI2, IGF2, INPP5K, JUP, KCNMB4, KLF1, LIAS, LIN7A, LMLN, LRP8, LRRC52, MAPK1, MCAM, MEN1, MFN2, MYO5A, NCBP2, NMI, NPVF, NUDT5, PAWR, PAX5, PCK1, PIK3R2, PKIG, PML, PRKCD, PTK2B, PTPA, PTPN22, SMURF2, SNX5, SOAT2, ST8SIA6, STK39, SUMO1, TCIM, TGFB1, TMEM38B, TPP1, UCP2, VAMP5, VPS4A, ZDHHC5

Column: NIHMS1554664-supplement-Sup_DataSet_6.xlsx-GO_Astro_ALS-Unnamed_62
Genes (77): AKT1, ANGPT1, ARRB2, B4GALT1, BDNF, BNIP1, CALCA, CAMSAP3, CAP2, CAPN8, CARD10, CARD18, CHI3L1, CIDEC, CNTN2, CTDNEP1, CTH, CTSZ, CYP4B1, DCTN3, DNAJC27, EIF2S1, ERN2, FGF21, FKBP1A, FKBP1B, FMNL1, FUOM, GALK1, GH2, GHRHR, GLI3, GORASP1, GPD1, GPR35, GRM2, HS3ST4, ITGAV, JUN, KCNK16, MLST8, NPEPPS, NSG1, PARK7, PARVA, PCNA, PGAP2, PHGDH, PIK3CA, PPP6R1, PRR5L, PSMB5, PTGIS, PTN, RAB11FIP5, RER1, RGS14, RPL23, RPL6, RTN4, SLC2A11, SLC9A5, SNAP25, SOX9, STARD5, TCAP, TFPT, TNFSF13B, TP53, TP53INP1, TRIM65, TRPS1, TWIST1, TXNRD1, USP22, WIPI2, WNT10B

Column: NIHMS1554664-supplement-Sup_DataSet_6.xlsx-GO_Astro_ALS-Unnamed_63
Genes (77): AKT1, AP1AR, APEX1, ATP6V0C, CCNB1, CCR8, CDK4, CHST6, COL20A1, CRX, CSH1, CWC27, CYP27B1, DDB2, DLX5, DROSHA, EIF4A3, ENO3, EPHA2, FGF9, FXN, GCN1, GRM5, GTF3C4, HK1, HSD17B11, HSF1, IGFBP5, KCNIP2, KCNK1, KCNK6, KCNV1, KNL1, MAPT, MICAL1, MOGS, MTMR2, MYO1C, NAPA, NOD1, P2RX7, P3H1, PCK1, PDCD10, PDGFB, PIGF, PLCG1, PPP1R9A, PRKCG, PRSS1, RPS15, SCN4B, SCRN2, SDC2, SDHC, SEC61B, SLITRK1, SMC2, SORT1, STARD6, STAT3, STIL, SULF2, SYT11, TFR2, TMEM108, TOP1, TRA2B, TUBB4B, USP33, VGLL2, WNT2, XRCC3, XYLB, YWHAG, ZBTB17, ZDHHC1

Column: NIHMS1554664-supplement-Sup_DataSet_6.xlsx-GO_Astro_ALS-Unnamed_64
Genes (73): ABTB2, ADAMTS7, ALDOC, ANP32B, APBB1IP, APOF, ARHGDIB, ARNT, ATF6, BIN1, CAV3, CCL22, CCL24, CDC73, CENPO, CPEB4, CST3, CXCR2, DCLRE1A, DHRS2, DPP9, EGF, ERCC5, EREG, ESPN, FOXN2, GAL3ST2, GALNT3, GATA4, GRIA2, GUSB, H2AZ2, HCN2, HS6ST3, IFT46, IL1B, INHBE, KALRN, KIT, LZTS2, MAEL, MAP2K1, MEIS3, MSH2, MUC1, MYH4, NIBAN1, NRXN1, NUDT9, P2RX7, PARK7, PHF2, PIN1, PKIA, PLSCR4, PRKCB, PXN, RAB11FIP2, RAB3A, RNF220, RPLP0, SDC4, SH3GL1, SLC26A6, SLC35D4, SNCA, SRSF7, SYT4, TAB1, THRA, TSPAN12, TXNDC11, ZDHHC12

Column: NIHMS1554664-supplement-Sup_DataSet_6.xlsx-GO_Astro_ALS-Unnamed_65
Genes (73): ACTN2, ADNP, AFAP1L2, AMY2A, APOA1, APP, ARRB1, ATP5F1D, BCL2, BUD31, C8G, CASP2, CBR4, CCL13, CCL17, CCN3, CDK4, CENPE, CPLANE2, DNAJC3, F3, FCER1G, FURIN, FUS, FXYD5, GLRA3, GORASP1, GRIK5, GSS, HCN4, HP1BP3, HSPH1, KCNJ5, KLF2, KLF4, MCL1, MDM2, MPPE1, NFKB1, NPFF, NSG2, NUSAP1, OXTR, P2RX6, PARK7, PFKFB3, PGAP3, PPP3CB, RAPGEF1, RNPEPL1, RPIA, SFN, SHANK1, SLC23A2, SLC37A2, SLC38A1, SLC8A1, SNCA, SOX4, SOX9, ST3GAL5, STAT6, STIM1, SUFU, SULF2, SULT1C3, TANC1, TICAM1, TMEM201, UBA52, UGT1A1, YEATS4, ZNF175

Column: NIHMS1554664-supplement-Sup_DataSet_6.xlsx-GO_Astro_ALS-Unnamed_66
Genes (72): ACKR3, ADAP2, ADCYAP1, AKT1, AMIGO1, APOA2, APOL1, BET1, BIRC7, CACNB3, CAV3, CCR3, CDK5R2, CEBPA, CHRNA2, CLTC, CREB1, DBP, EGFR, EIF3A, ENDOU, EPO, EPS15L1, GLB1, GLRA1, HNF1A, HSD17B1, ICAM1, IL7, ITGA8, KCNH5, KIF2B, KNL1, KPNB1, LGR4, LPO, MDM2, MGAM, MINDY1, MMP9, MYC, MYO6, NDFIP1, NDUFB7, NKD2, NKX2-5, NUDC, OAS1, PAX4, PDLIM5, PGK2, PGM5, POR, PPP3CA, REV1, SERP1, SMARCA4, SOX11, SPTBN1, SRSF4, ST3GAL2, STAM2, STK11, SULF1, SULT1A1, SYT6, TRAK2, UGDH, UGGT2, WNT1, ZDHHC3, ZNHIT1

Column: NIHMS1554664-supplement-Sup_DataSet_6.xlsx-GO_Astro_ALS-Unnamed_67
Genes (69): ACO2, ADGRB1, AGT, ANGPT4, ARRB2, C9orf72, CABP2, CACNA1I, CCL25, CCR4, CDK5, CDK5RAP3, CENPO, CGB2, CHRNB3, CLCC1, COL2A1, COPS5, CTNNA3, DLX5, DUSP8, EZH2, FAP, FGF23, FGF8, GAA, GAL3ST4, GANAB, GLI3, GPNMB, GPX4, HAT1, HUS1, ICAM1, INSR, ITGB3BP, KIT, LIF, MALT1, MCOLN1, MDH2, MIB2, MSC, MSLN, NAIP, OSBP2, OVOL2, PDIA4, PER2, PIGX, PIK3CG, POLG, PPARGC1A, RTN4, SCRN3, SFRP2, SGK2, SLC12A6, SMG7, SORL1, SPON2, SULT1E1, TMEM108, TMEM59, UBE2B, UCN2, VAV3, VDR, VIL1

Column: NIHMS1554664-supplement-Sup_DataSet_6.xlsx-GO_Astro_ALS-Unnamed_68
Genes (69): AARS1, ABCA1, ALDH1A2, APOA5, ARF1, AXL, B4GALT3, BMP7, CHI3L1, CHRNA6, CKS1B, CPO, CRH, CRYBA1, DNTT, EDEM3, EMILIN1, FTO, GOLGA3, GPS2, GSTM2, HAT1, HERPUD2, HIP1, HPSE, ITGB1BP1, KCNK10, KCNN3, KLF4, LHB, LHX2, LRSAM1, MAEA, MIS18BP1, MYL11, NFKB1, NLRP3, NR2F2, NRN1, NUF2, NUP88, PAK5, PARVA, PCSK9, PGAM1, PIK3R1, PPARD, PTCH1, PXDNL, PYGL, RAPSN, RNASEL, ROBO2, RPUSD3, SCG3, SLIT3, SNCA, SRSF11, STK25, STRN, STX11, STX1A, SULT1A2, SYCP3, TCP1, TFEC, TNS1, VIP, XPA

Column: NIHMS1554664-supplement-Sup_DataSet_6.xlsx-GO_Astro_ALS-Unnamed_69
Genes (68): ADAM8, ANK2, APOA4, BAHD1, BPGM, BYSL, CCL7, CCR10, CEACAM1, CGB3, CHRNA4, COL1A1, CPSF3, CSGALNACT1, CSPG4, CYP27C1, DRD2, DYSF, FBXO28, FLRT2, FNTA, FZD5, GATA3, GLRA3, GNE, GNRH1, HIF1A, HOXA1, HSPA2, INKA1, IRAK2, ITGA6, KCNAB3, KIF3A, MMP3, MOB1B, MYC, MYOD1, NACC2, NRAP, NUCB1, NXN, OPTN, PIGO, PM20D2, PPARGC1A, PTPN12, PTPN22, RAB3GAP1, RAB5A, RGS3, SFRP5, SI, SIDT2, SLC2A8, SLC35D1, SOS1, ST6GALNAC6, STK24, SULT1C4, TAF4, TBX1, TF, TGFBR1, TMEM14B, TRIM24, TRPC4AP, WASL

Column: NIHMS1554664-supplement-Sup_DataSet_6.xlsx-GO_Astro_ALS-Unnamed_70
Genes (68): ACKR1, ADRA2A, AGBL3, AKAP9, AMH, APOC3, APOD, ATG4B, B4GALT2, BRCA2, CAPN3, CBX1, CCL2, CD200, CDAN1, CDK5R1, CHD1L, CHRNA4, CLIC5, CPT1A, CRH, CTSF, DLAT, DUSP6, EBI3, EPHA4, ETS1, GATA3, GDNF, GIPC1, GLE1, GLRA1, GNPTG, GRIK4, HAO1, HOXA5, INAVA, LRRC10, LSS, NFATC4, NOTCH1, PGAP3, PLEKHM2, PRDX2, PSEN2, RARA, RDX, RGCC, RHBDF2, RPS3, SCRIB, SENP1, SLC12A9, SLC35A5, SLIT1, SNCA, SPRY4, STX6, STX8, SULT1C2, TEK, UBQLN1, VAPB, WBP2, WT1, YKT6, YWHAE, ZFP36L2

Column: NIHMS1554664-supplement-Sup_DataSet_6.xlsx-GO_Astro_ALS-Unnamed_71
Genes (67): ADH7, ADM, AGRN, AKR1C2, AKT1, ALOX15, AOPEP, ARID5B, ARPC4, AVP, BCL2L11, CCL8, CHID1, CHRNB3, CNOT6L, CST3, DHDDS, DHTKD1, DLGAP3, DNAJB2, DNM1, DNM2, DYNC1LI1, EFNA1, ELP3, EXOC8, EZR, F2RL1, FKBP14, FXYD4, GRID2, GSC, GTF2H2, HIP1R, KCNC1, LNPEP, MAFF, MAP3K7, MAPK3, NALCN, NEU3, NRF1, NUP43, NXNL1, OXCT2, PAK2, PEX6, PITX3, PML, PRKAR1B, PSMD9, PTGES3, PTPRN2, RB1, RETN, RPA1, SH3RF2, SIRT1, SLC30A1, SMARCD2, SSR1, TGFBRAP1, TNFSF11, TP53, XYLB, ZBTB16, ZDHHC16

Column: NIHMS1554664-supplement-Sup_DataSet_6.xlsx-GO_Astro_ALS-Unnamed_72
Genes (67): ABL1, ACSS1, ADAMTS12, ADAMTS7, ANXA6, ARHGEF2, AXIN1, B3GALT2, CAPN10, CCAR2, CCL1, CDKN1A, CENPC, CHRNA6, CLCN7, CLOCK, CRYBA1, CYP27B1, ENY2, EPB41L2, FMN1, FUCA1, GAS6, GPHA2, GPI, GRIA4, H3-3B, HSPA2, IAPP, IDH3B, IFT172, IL1RAP, INCA1, ITGB3BP, KAT2A, KCNA5, KCNA6, KCNS3, LAMTOR1, MAP1LC3A, MAPK13, MEOX2, MINDY3, MINPP1, MUC5B, NANS, NLGN1, NR2F2, PIGG, PRKAG1, PRLR, PUS10, RAB29, RB1, RELA, SEC23IP, SUPV3L1, TBC1D2, TBC1D4, TLR3, TP53, TPI1, TSTD1, USP44, VPS25, WARS1, ZPR1

Column: NIHMS1554664-supplement-Sup_DataSet_6.xlsx-GO_Astro_ALS-Unnamed_73
Genes (65): ADH4, ADNP2, AGT, AKT1, ANK3, ANP32E, ASIP, ATP5F1D, B4GALT6, BMP3, BOD1, CCS, CDK9, CRYAB, CTNND2, CUL4A, DAZAP2, DNAJC6, DPP6, DRD2, DRD3, DUSP3, EBI3, ENO2, ENTPD5, FYTTD1, GBF1, GGTLC1, GHRL, GLI3, GPC5, HNF1A, HPGDS, HSP90AB1, IL31RA, KCNMB3, KIF20B, MPV17L, NASP, NCOR1, NFS1, NTRK1, NUP98, PAX5, PHF12, PHKG2, PIEZO1, PIK3CA, POGLUT1, PTH, PTPN1, RAB21, RIPK2, RPL23, SDF2L1, SLC2A5, SORBS1, STC2, STX17, TANK, TMED5, VDR, WNT7A, ZDHHC14, ZNF385A

Column: NIHMS1554664-supplement-Sup_DataSet_6.xlsx-GO_Astro_ALS-Unnamed_74
Genes (65): AKAP6, AQP10, AQP8, B2M, BMP2, BNIP3, CACNG6, CENPC, CNDP1, CNN3, COLEC12, CREM, DAB2IP, DERL1, DNAJB9, DSE, DTL, EFNA5, ENTPD4, EREG, GNB2, GNB3, GNPDA2, GOSR2, GRIA1, GRIK4, HNRNPA2B1, HS3ST5, HTR2A, IFNG, INCENP, INKA2, LHX2, LRRTM3, MAP3K7, MED6, MYL6B, NECTIN1, NHERF1, NLGN2, PHOX2B, PML, PRDM15, PRKCD, PTPRC, RANBP1, RNF166, RPL26, RXYLT1, SGSH, SH3GLB1, SHROOM3, SPRY2, SST, STK24, SYTL2, TGFB1, TNFRSF10A, UMPS, UROC1, VAMP4, WNT3, WNT3A, WNT7A, ZDHHC21

Column: NIHMS1554664-supplement-Sup_DataSet_6.xlsx-GO_Astro_ALS-Unnamed_75
Genes (63): APOA2, AQP9, ARRB1, BCL11A, CAMSAP2, CCL21, CCNH, CDHR5, CHAC1, CHRNB1, CLEC11A, COL1A1, COLQ, CPB1, DSN1, EGR2, FBXW7, FGF18, FUBP3, GHRL, GLP1R, GNE, GOSR1, GPC6, GPRC5B, GRID2, HIPK1, IL1B, KCNJ1, LRP5, MAP4K1, MAPK1, MAPK3, MYF5, NACA, NAXE, NCLN, NHERF4, NRG1, NRG3, NUP107, OGDHL, PARP1, PAWR, PHKB, PIGX, PIK3R1, PKP1, PPARGC1A, RPN2, SEC24B, SHPRH, SIRT1, SIRT3, SPRED2, STAM, TAF5L, TFCP2L1, TP53, TRPM4, USO1, UST, ZDHHC22

Column: NIHMS1554664-supplement-Sup_DataSet_6.xlsx-GO_Astro_ALS-Unnamed_76
Genes (62): AGXT2, AKT1, ALKAL2, ANKRD36C, AREG, C1QTNF2, CARD11, CDCA5, CENPU, CREB1, CREB3, CRIPT, DAB2IP, DDB2, DGKI, EPC2, F10, FGF21, FTCD, GALNT12, GPLD1, GRIA4, GSR, HMOX1, ID1, IFI16, KCNC3, KCNK13, KEL, LRRTM1, MADCAM1, MAPK14, MATN1, MBOAT4, MPP4, NOD1, NOD2, NQO1, NUP93, PELI2, PGAM2, PIGO, POMT1, PRICKLE1, PRKAA2, RAB1A, RAD51AP1, RAPGEF2, RHBDD1, SLC25A1, SRSF6, STC1, TACR1, TCN2, TRPA1, UCHL1, VAMP1, VSTM5, VTN, WEE2, WNT5B, ZNF804A

Column: NIHMS1554664-supplement-Sup_DataSet_6.xlsx-GO_Astro_ALS-Unnamed_77
Genes (63): AGRN, ALG2, ALKAL1, ANO1, BBS4, CACNG7, CALM2, CARM1, CCR7, CDH2, CDKN1B, CEBPA, CTSC, CXCR1, CYB5R3, DHDH, DPM3, DPP10, ERCC5, F12, FYCO1, GATA3, GIP, GPATCH11, IGFBP2, IL12A, INS, ITGB5, KAT7, KCNMA1, LRR1, LRRC24, MMP16, MYLK3, NCALD, NCAPG2, NEUROD1, PCCB, PDHA2, PIK3R1, PIN1, PKDCC, PLCE1, PPP1R9A, PRICKLE1, PRKAG2, PTK2B, PYCR1, RAB20, RANBP1, SHISA5, SLC16A10, SLC2A12, SMPD1, SPACA1, STX4, TIMELESS, TMCO6, TRPV4, TSPO, WFS1, WNT7A, XPO5

Column: NIHMS1554664-supplement-Sup_DataSet_6.xlsx-GO_Astro_ALS-Unnamed_78
Genes (59): ACTL6A, AGRP, ALG5, ALOX12B, ARRDC4, B3GALNT1, CALM1, CHRNB2, CPSF6, CRKL, CTDSP1, CTSC, DLG4, DTX3L, EGF, EPHA2, GHR, GPI, GRIA1, GRTP1, GTF2H2, HAMP, HIP1, HNRNPK, IFNB1, IGFBP5, INSR, KCNE3, KCNN4, KCNS2, LGMN, LYN, MCPH1, MIOX, MMP14, MSX1, NUP153, ORC3, PAK1, PITX3, PPP6R3, PRELP, PRR12, PTPN6, QSOX2, RAB3GAP2, RBP1, RPS5, SAXO6, SELENOS, SKP1, SOX17, SPC25, SUCLG1, TGFBR1, TNFRSF11A, TRPA1, TXNRD2, VSNL1

Column: NIHMS1554664-supplement-Sup_DataSet_6.xlsx-GO_Astro_ALS-Unnamed_79
Genes (60): ACSM1, AKT2, APOA5, ASH1L, ATP1B2, BCL10, BMP10, C12orf57, CABP4, CDKN2A, CENPH, CHD4, CNOT9, CPA2, CTDSPL, DDIAS, DNAJB1, EBF3, EGFR, FANCI, FAT1, FNDC5, FOLR1, GCNT2, GHRL, GLB1, GM2A, GPHN, GRIN2C, GSR, HBA2, HEY2, HIF1A, HMGCR, HYAL1, IRF4, ITSN1, KCNA7, KCNJ6, KDR, LRPAP1, MALT1, NAMPT, NDUFAF2, NEK9, NUP155, NUP85, PDE6H, PDGFB, PRKCG, PSMC3, RAPGEF1, SERP1, SGSM2, SLC2A13, SNAP25, TBC1D10A, TRUB1, XCL1, ZDHHC20

Column: NIHMS1554664-supplement-Sup_DataSet_6.xlsx-GO_Astro_ALS-Unnamed_80
Genes (60): ACVR2B, APEX1, APOA4, ARIH1, ARRB1, B3GALT1, B4GALT4, BCL6, CAMLG, CAMTA2, CHEK1, CPA5, CSPG5, CTDSPL, DGKI, EDNRA, EVI5L, GDF15, GPER1, GSTK1, HAND2, HCRT, HMGA2, HNRNPU, IL1B, IQGAP1, LMO4, LPO, LRFN1, MAP3K8, MOAP1, MYH9, NOP53, NRXN1, OPRM1, PMM1, PPP2CB, PTEN, PTN, QRSL1, RAB10, RGS2, RNF207, RPS2, RPUSD2, SDF2, SERPINB13, SLC17A7, SLIT2, SNX19, SUDS3, SYT10, TCL1B, TOR2A, TRAF6, TRPC4, TULP1, XCL2, XPA, ZDHHC23

Column: NIHMS1554664-supplement-Sup_DataSet_6.xlsx-GO_Astro_ALS-Unnamed_81
Genes (60): ACE, ADORA2A, AHCTF1, ANP32B, ARRB2, ASF1A, CATSPERB, CD59, CDH13, CHST3, CPNE6, DDIT4, DGKQ, EGFR, EIF2S1, ERCC2, ERCC6, ETFB, FLOT2, GAS6, GPR161, GRIN2D, HCRT, HLF, HMGCR, IL23A, IMPACT, KCNT2, KPNA1, LEF1, LIN7A, LMTK2, LYNX1, NCAPD3, NR2E1, PIGG, PIGP, PLEKHF1, POMC, PPP1R9A, PRDX2, PRKAR1A, PRNP, PSAP, PTH, PYGL, RANGAP1, RPS27A, SCAP, SERP1, SESN2, SHANK1, SLC2A1, STXBP4, SYMPK, SYTL1, TRUB2, TXNRD3, UNCX, WNT2

Column: NIHMS1554664-supplement-Sup_DataSet_6.xlsx-GO_Astro_ALS-Unnamed_82
Genes (59): ACADL, ADORA1, AHSA1, ARID1A, ARL1, ASRGL1, BRCA2, CACNG7, CBLB, CCL24, CENPU, CFDP1, CFL1, CHI3L1, CHPF, CHRNB2, CPNE3, DNAJB2, ECI1, FEM1A, FFAR3, FNTA, FOXN1, GAPDHS, GCG, GDF7, HIF1A, ING2, INHBB, IRGM, KCNE1, KCNJ9, KCNMB4, MAP2K6, MEPCE, NEU4, NFATC4, NTRK1, OSR2, PCID2, PDGFRB, PDPK1, PIP4K2C, POLR1E, PON2, PPARD, PRKCB, PRPH2, RNF112, SDHAF2, SLC25A27, SNCA, STX2, SYT14, UGT8, WNT5B, XPC, ZBED3, ZDHHC17

Column: NIHMS1554664-supplement-Sup_DataSet_6.xlsx-GO_Astro_ALS-Unnamed_83
Genes (60): ABHD17A, AKT1, AMIGO1, ATG4B, BMP10, BUB3, BUD31, CDKN2B, CENPH, CHRNA7, CNR1, COL12A1, CPA3, CTTN, CYP7A1, EIF5, GAL3ST3, GAREM1, GCNT7, GLS, GNAI2, GPC2, GRIK3, GRIN2C, GSS, IFNA2, KANSL2, KCNK1, KCNN1, KNL1, KRAS, LAMTOR3, LRRC52, MAPK13, MET, PASK, PCK2, PCSK9, PDGFRA, PDHB, PGAP1, PHOX2B, PID1, PIKFYVE, PMPCB, PPIC, SEC24A, SEM1, SFRP2, SNAPIN, SRF, ST18, STRADA, TARDBP, TBP, TNIP1, TXNRD1, UGGT1, USP47, ZNF219

Column: NIHMS1554664-supplement-Sup_DataSet_6.xlsx-GO_Astro_ALS-Unnamed_84
Genes (59): ANKRD1, ARG1, ARL6, ATG7, B3GNT5, B4GALT1, BAIAP2, CCL20, CCT4, CD55, CDKN2A, CDKN2B, CHRND, CHST8, COL9A1, ERBB2, GRIK2, GTF2B, HCRT, HEXA, HIP1R, HPN, HSPB1, IRS1, KCNF1, KCNIP1, MAPK10, METAP1, MMP9, MYOCD, NFKB1, NOP56, NPPC, OGDH, OPTN, P2RX4, PGM2, PRKAG3, PYGB, REP15, RPL11, SERPINE1, SIN3A, SKA1, SLC39A13, SLC5A10, SMARCA5, SNAP47, SRF, STAT3, TBC1D32, TOR1B, TPO, TRIAP1, USF1, VEGFA, VHL, XPO7, ZNF277

Column: NIHMS1554664-supplement-Sup_DataSet_6.xlsx-GO_Astro_ALS-Unnamed_85
Genes (59): ADNP, APEH, APPL1, ARSB, BCL10, BCL2L1, BRD8, BUB1B, C9orf72, CAV3, CCAR2, CDK5, CDK5R1, CENPO, CHMP4B, COL7A1, DNAJC27, FAT2, FERD3L, GRB2, GRB7, HS3ST3B1, IFI30, KCNJ3, KIF5B, KYNU, MADD, MAN2A1, MAP1B, NACC2, NANP, NAPG, NRF1, NTSR1, NUDT1, OGN, PCSK9, PDILT, PIGN, PRDM4, RAB38, RAET1G, RETNLB, RPE65, SCN1B, SELENOT, SHANK1, SMAD3, SMAD4, SPP1, SPRY2, ST8SIA3, SUMO1, SYT2, THOC6, TOR1A, TTN, TTYH3, UBC

Column: NIHMS1554664-supplement-Sup_DataSet_6.xlsx-GO_Astro_ALS-Unnamed_86
Genes (59): ADAMTS12, ADH6, ADORA1, APOA1, ATM, ATP1A1, BCL2, BMP7, BRAF, CD81, CDC73, CENPE, CSRNP2, CXCR2, DAB2IP, DENND1B, DLG4, ERAP1, EZH2, GABRB3, GBA1, GCG, GPAA1, GPR27, GPX3, GRIK5, GRM6, IL12B, KAT6B, KLF4, LATS2, LRRC55, MVB12A, NAT8, NECAB3, NOTCH1, NOX4, NRXN1, NUP210, PARK7, PFKFB3, PGF, PIERCE1, POFUT1, POLR3G, PUSL1, SCN2A, SCP2, SEC13, SHOX2, SPOPL, STK24, TBCK, TFG, TNFSF8, TXNDC5, TYRP1, UCN, VAPB

Column: NIHMS1554664-supplement-Sup_DataSet_6.xlsx-GO_Astro_ALS-Unnamed_87
Genes (58): ADAM17, ADM, APP, BRSK1, CALCA, CARTPT, CCNH, CCR7, CREB1, DERL1, EEF1A2, EPHB3, ERAP2, FN1, GATAD1, GLRX3, GORASP1, GRIK3, HCN1, JAGN1, LRRC26, MACROH2A1, MIF, MSTN, MYF6, MYRF, NCS1, NETO1, NKD2, OLFM4, OPRD1, PDCD4, PDGFRB, PGAM1, PLA2G4A, POGLUT3, PRKCA, RAD9A, RAN, RB1, RLN2, RNF139, ROR2, SCN7A, SCRIB, SETX, SKP2, SLC37A3, SNCA, ST8SIA5, STAT5B, STC2, SVIP, SYT11, TGFB3, TRIP6, ZNF276, ZNF580

Column: NIHMS1554664-supplement-Sup_DataSet_6.xlsx-GO_Astro_ALS-Unnamed_88
Genes (56): ACTR8, ADD1, AKR1A1, AKT1, ARL6, CAV3, CCT7, CERS1, CHRFAM7A, CLEC7A, CNOT8, CPA6, CST3, CUL4A, DCLK1, DHTKD1, DPM3, DSEL, EIF5A, ERRFI1, F2RL3, FBN1, FGF5, GRIK2, HHEX, HTR2A, IL23A, IPO13, KCNT1, KCNV1, KNG1, LRRC8A, MAGI2, MAPK13, MAPK8, MDH2, MIS18A, MYF5, NPY2R, OTOF, PHLDA3, PMF1, PPIF, PRLHR, RLN1, RPL26, SLC45A3, SOCS5, SRD5A3, ST14, THBS3, TLN1, TTR, UBFD1, USP6NL, ZDHHC18

Column: NIHMS1554664-supplement-Sup_DataSet_6.xlsx-GO_Astro_ALS-Unnamed_89
Genes (57): ABCD3, AGBL2, AKAP9, AKR1C1, ANXA2, BCHE, C2CD2L, CASS4, CBLC, CDK5, CDKN2A, CENPA, CHAF1B, CRHR1, CXCL12, DNAJB5, EGF, EHD4, ELK3, FUCA1, GALK1, GTF2A2, HCN4, HMGN3, HTR3A, IGF2, ITGA4, KCNC2, LCAT, LRP4, LRWD1, LSM11, MAP1LC3A, MAPK14, MDM2, NXT1, PHKB, PKD2L1, PLEKHA1, POLE3, PPID, PRKG1, RAP1A, SDF2L1, SFN, SHISA7, SLC5A11, STK11, SYT8, TAPT1, TRIB1, TRIM63, UCHL1, UGT1A1, USP1, WNT3A, WNT5A

Column: NIHMS1554664-supplement-Sup_DataSet_6.xlsx-GO_Astro_ALS-Unnamed_90
Genes (56): ACP4, ADCY5, ADH1A, AP2A2, ARHGAP32, ARRB2, ASAP3, BAIAP2L2, CACNA1A, CACNB3, CDC25C, COG3, DOC2A, EIF3E, ENO3, ENPP7, ERCC3, FGF8, FZD9, GABRB3, GAL3ST1, GIP, GNAT1, HAS3, HBB, INO80B, INSL4, IRGM, KCNIP4, MLPH, MYB, NANOG, NETO1, NODAL, NUPR1, P2RX1, PADI4, PNOC, PPIH, PROX1, RNF121, RPS3, SH3RF2, SLAMF1, SNX33, SPC24, SQSTM1, STK24, SUPT7L, TAF4B, TAF5, TPP1, VEGFA, WNT10B, WNT5A, XPO4

Column: NIHMS1554664-supplement-Sup_DataSet_6.xlsx-GO_Astro_ALS-Unnamed_91
Genes (56): ADCY7, ADRB2, ALDOC, ANPEP, APOA1, ATAD5, BEST4, BNIP3, BPGM, CCDC136, CCN4, CHP1, CHRNE, CHST11, CNOT11, CNOT9, COL7A1, DPM2, ENHO, FBXO4, GBP1, GBP2, GHR, HBA2, HK2, IVL, KAT14, KCNV2, M1AP, MAPK3, MGAT3, MLYCD, MSH6, NETO1, NEURL1, P2RX4, PIGY, PIK3R5, PPIF, PPP1R15B, PREB, RAB3GAP1, RFX4, RPL24, RPL6, SGO2, SHISA6, SRRM1, SSBP3, ST6GALNAC3, TCP1, TP53, UCP2, VAMP8, VTI1A, ZNRF3

Column: NIHMS1554664-supplement-Sup_DataSet_6.xlsx-GO_Astro_ALS-Unnamed_92
Genes (55): A3GALT2, A4GALT, ACVR2B, ASIC2, ATP8B3, BOK, BTG2, CAMK1, CCN2, CHD5, CHEK1, CHRFAM7A, CHRNA5, CLASP2, CNIH3, CNTN2, COL1A1, CRY2, CSF3, DBNL, DERL1, DPEP2, E2F3, EEF1D, EIF2AK3, ERBB2, ERN1, FKBP2, FZD1, GCG, GHSR, GRM7, IL12B, ITGB3BP, KCNAB3, LRRK2, MTHFD1L, NAGPA, NDUFC1, NOXA1, NUP93, PARP16, PIK3R1, PNPLA2, PRKCI, RABGAP1L, RAP1A, RBBP4, RPLP0, SLC37A1, SPP1, TRH, TRIP12, UVSSA, ZFYVE28

Column: NIHMS1554664-supplement-Sup_DataSet_6.xlsx-GO_Astro_ALS-Unnamed_93
Genes (54): ABHD17C, ACVR2A, ADH7, ADPRHL1, ANGPT1, ANP32E, APTX, AREG, BPNT2, CACNG1, CALM2, CAMK2N1, CDC25A, CDKN1A, CLCN2, CNGB3, DVL3, EEF2K, EGFR, EPHX2, EVA1A, FGF23, GGT6, H3-3A, HDAC1, HIC1, HTR3A, HYI, KCNMB2, LTV1, MBIP, MEAF6, MPDU1, NLGN1, OTUD4, PIGP, PPP1R13L, PRLR, PRMT2, PXN, RAB11B, RELA, RELN, RGS9, RIMS3, RLN3, RNF41, SEC31A, SLC2A6, SNX9, SRF, TH, UGDH, VAV1

Column: NIHMS1554664-supplement-Sup_DataSet_6.xlsx-GO_Astro_ALS-Unnamed_94
Genes (55): ABI1, ADH1B, AEN, AKT1, ALOXE3, AQP9, ATF3, C1QTNF12, CACNB3, CASP3, CLN3, COL5A1, DAD1, ESRRA, FCER2, FGF1, FGF19, FKBP1B, FN1, GABRA4, GPD2, HMGB2, ITGB1BP1, KCNMB3, KLHL12, MAD2L1, MAN2B1, MDM2, NAALADL1, NLGN2, NTF3, NUP153, PLN, POGZ, PPARGC1A, PRL, PTGFR, RDH10, RGMA, RNF185, SACK1A, SCN1A, SH3RF2, SIPA1L1, SLC30A8, SLC9A1, SOD3, SUB1, TADA1, UCHL5, USP3, VANGL2, VPS11, WNT3, ZNF385A

Column: NIHMS1554664-supplement-Sup_DataSet_6.xlsx-GO_Astro_ALS-Unnamed_95
Genes (55): ARAP1, ARRB1, BMP4, CALM1, CAV3, CDX1, CHEK2, CHMP2A, CHRNB1, CLCN3, DHDH, DNM3, DUSP1, DUSP19, EFEMP1, EN1, EPHA2, ETV3, FBXW7, FLCN, GABRA6, GALNT8, GM2A, GRM5, ICAM1, IDE, IGFBP5, INSL5, KCNK3, LIAS, MED13, METAP1D, MREG, NDUFS8, NKX3-1, NUP42, OGDHL, PARP1, PAXIP1, PLA2G6, PLAAT3, PLIN3, PRDM9, PRIMPOL, RECK, RPL11, RPL26, SHC3, SLC30A4, SLC45A1, SUGT1, SYTL3, TMBIM6, TOP1MT, WNT5A

Column: NIHMS1554664-supplement-Sup_DataSet_6.xlsx-GO_Astro_ALS-Unnamed_96
Genes (54): ACVR1C, ADAM10, ADH5, ADRB2, ARC, ARID1A, CCL7, ECD, GABRB2, GAL3ST4, GPER1, GRIK1, GRM3, GYS1, HAX1, HDGF, HSPD1, ICAM4, IFT122, IRAG2, ITGA6, KCND3, LEP, LVRN, MEX3C, NAA11, NOD2, PDIA2, PEA15, POMT1, PPARGC1A, PRKAR2A, PRLHR, PTGES3, PTPN1, PTPRJ, PTTG1IP, RFX6, RNF111, RPS27A, RPS27L, SENP2, SKA3, SOX9, SPRY1, SRSF1, STIM2, SYNE1, TEK, TFDP2, TP53INP1, TRPA1, VPS39, WNT6

Column: NIHMS1554664-supplement-Sup_DataSet_6.xlsx-GO_Astro_ALS-Unnamed_97
Genes (54): ACSS3, ACTR2, ADRA2A, AGO2, AKR1B10, CCL2, CD200, CENPC, CENPN, CHMP1A, CHRNA5, CPN1, CREB1, CREB3L4, CRYAB, DUSP7, ECT2, FOXC2, GALNT15, GLRA1, GLRB, GPI, ICAM5, INHBC, INTU, KAT6B, MUC1, NDRG1, NLRP7, NUP85, OPA1, OXSR1, PCDH17, PFKFB2, PGAP1, PIK3R1, PIK3R4, PRKCI, PROC, PTEN, RAB11B, RAB3GAP1, RACK1, RNPEP, RPE, SNCA, STX3, TBK1, TERT, TLX2, TNFSF11, WDR33, WRN, ZER1

Column: NIHMS1554664-supplement-Sup_DataSet_6.xlsx-GO_Astro_ALS-Unnamed_98
Genes (54): ADH4, AKT2, ANK2, AP2A1, APOA4, BDP1, BMP8A, BRPF1, CADM4, CASP7, CCL8, CENPV, CHRNA9, CITED2, COLQ, CRHR1, DACT1, DLX2, DPP7, DUSP4, EGFR, ERO1A, FER, GABRR1, GPX7, KCNH6, MAPKAPK3, MED1, MGAT1, NDEL1, NDRG2, NLGN1, NPPA, OTUB1, OTX1, P2RX3, PDIA6, PIGN, PPP2CB, PPP6C, PRKD1, PTGIS, RBSN, SGSM1, SLC2A2, SNAP23, STIMATE, TOPORS, TRPV4, TXN, UBE2B, USP8, VPS28, ZFP36L1

Column: NIHMS1554664-supplement-Sup_DataSet_6.xlsx-GO_Astro_ALS-Unnamed_99
Genes (55): ACVR2B, AKR1C4, ALDH2, C12orf76, CALCB, CCL1, CENPV, CHAF1A, CHRNB3, CLSTN3, CPN2, CRIP1, DDI2, DPP10, E2F7, ECI2, EPS8, ETV5, EZR, FAF1, GFPT2, GPI, GTF2H2, HSPD1, IRS2, LRTM2, METTL3, MFHAS1, MTRR, NCBP1, NDUFS8, NLGN2, PAXIP1, PIK3R1, PLCG2, PPBP, PSAP, PTK2B, QSOX1, RFLNB, RPL23, SEC16B, SEMG1, SHH, SNX19, SOS1, STK16, TBC1D21, TCP1, TGFB1, TMEM109, TNIP2, VPS25, ZC3HAV1, ZYG11B

Column: NIHMS1554664-supplement-Sup_DataSet_6.xlsx-GO_Astro_ALS-Unnamed_100
Genes (54): ADAM17, ADRA1A, ANP32B, AUTS2, BRD7, CAMKK2, CCT6A, CEBPZ, CHRNA6, CHRNB1, CHSY1, CSF1, CXCL8, DCTN5, EDEM3, ERCC6, GAPDH, GLIS2, GOT2, GPAA1, H3-4, HAMP, HAS1, IL1B, ILK, KCNE3, KLF15, METRNL, MFAP4, MTDH, NANOS3, NEK4, NPAS4, PANX1, PDPK1, PEF1, PGPEP1L, PHETA1, PIM3, PPY, RAB17, REEP2, RHBDD1, SDHD, SHANK3, SHPRH, SORBS1, SOX17, TARDBP, TBC1D2B, TNFSF11, TOP1, VAX2, YKT6

Column: NIHMS1554664-supplement-Sup_DataSet_6.xlsx-GO_Astro_ALS-Unnamed_101
Genes (54): AGBL4, ALG10B, ARRB2, ASIC1, ASL, ATF2, BBS2, CACNA1B, CCDC88A, CD300A, CHRNA7, CTBP1, CTDSPL2, DFFB, DLC1, DSP, EIF4H, GOLGA7, GRIK1, HBA1, HCRTR1, HDAC1, HSD3B1, INAVA, INS, ISYNA1, MIF, NAGA, NTRK2, P3H1, PCLAF, PF4V1, PLK1, PRRT2, PTPN1, PTPRR, RASA4, RFT1, RFWD3, RNF2, SDF2, SERP1, SIX1, SMURF1, SRPRB, STX2, TEKT3, TERF1, TPI1, UBB, UCN3, UNC13B, VPS4A, WT1

Column: NIHMS1554664-supplement-Sup_DataSet_6.xlsx-GO_Astro_ALS-Unnamed_102
Genes (54): ANO6, AREG, BACE1, BAIAP2, BARD1, BCAN, CAV1, CDKN2A, CDT1, CENPX, CRTC2, CTHRC1, CXCL12, DAPK1, EDN2, ENO2, EPAS1, ERFE, GAPDHS, GLT6D1, GPX3, GRIK4, GRIN2B, HAS2, HSD3B2, IL1B, INPP5F, JAK2, MFN2, MINK1, MTSS2, NAPB, OPA1, PIN1, PKIG, POLR3GL, PRKCA, PRKDC, PTEN, PTPRJ, RAMP3, RCHY1, RDH10, RNF175, RWDD1, SERPINC1, STK25, SULF2, TMEM144, TP53I13, TRIAP1, TRPV4, UBC, VAMP5

Column: NIHMS1554664-supplement-Sup_DataSet_6.xlsx-GO_Astro_ALS-Unnamed_103
Genes (53): ADIPOQ, ARID3A, ATXN2, BCL2L2-PABPN1, CACNG8, CBX3, CDK1, CENPU, CHRNA9, COL27A1, CRY2, DACT1, DDB1, DTX3L, FGG, GLIPR2, GSK3A, GSN, GYS2, HTT, IL2, KCNA1, KCNA3, LIF, MET, MIS12, MKKS, NCOA7, NEU4, NRG1, NRP1, PARK7, PFN1, PIK3R1, PLA2G5, PLRG1, POLR1B, RGS14, RIMS2, RPE65, RPEL1, RTN3, SCN2B, SELENOT, SESN3, SLC45A2, SSB, STXBP6, TAF6L, TMEM258, TXNDC12, UGT1A1, XPNPEP3

Column: NIHMS1554664-supplement-Sup_DataSet_6.xlsx-GO_Astro_ALS-Unnamed_104
Genes (52): A1CF, ALDH1A2, BCL2, BMP4, C12orf76, CCNB1, CENPH, CNPY2, COX6A1, CRIP1, DLG2, FBXW7, FGB, FSHR, GHSR, GRIN1, HBB, HEXA, ICAM2, IGFBP1, IL18, KCNA2, KCNH1, KDM5B, LAMTOR2, MED1, MISP, MME, NFE2L2, NRG2, NUDT1, NUP54, OGDH, PENK, RACK1, RCN2, RPS6KA4, SCARA3, SCNN1A, SENP2, SEPTIN2, SMO, TBC1D10B, TBC1D20, TERT, TMEM165, TNFSF12, TRIM24, TSC1, TXNDC5, VNN1, YWHAG

Column: NIHMS1554664-supplement-Sup_DataSet_6.xlsx-GO_Astro_ALS-Unnamed_105
Genes (49): APOA1, ARF1, BRAT1, CACNA2D4, CCL11, CCT5, CDO1, CEBPA, CENPS, CPTP, DNAJB12, DPP4, DRD3, FABP4, FIS1, FOSB, GABRR2, GADD45A, INHBA, ITGB3, ITM2C, KCNJ10, KIF1C, LPIN1, MAD2L1, MAPK1, MEF2D, MTBP, NCF1, NME5, NPAS4, NRXN1, NUP58, PBK, PMCH, PPARGC1A, PPIL3, PROX1, PYGO2, RPAIN, SALL2, SIN3A, SLC35A1, SMARCA5, SOX9, STX8, TFR2, TTC21B, YWHAE

Column: NIHMS1554664-supplement-Sup_DataSet_6.xlsx-GO_Astro_ALS-Unnamed_106
Genes (48): AKR1C2, ANAPC10, AP1M2, ARID1A, BLOC1S1, BUB1, C1QTNF12, CACNA1C, CASQ2, CBFA2T3, CBL, CEBPB, CHRNA7, COG3, DHX38, FABP5, FBXO4, FEN1, GRID1, HYAL4, IL1B, ITPR2, KCNG2, MACROH2A1, MIF, NCOA3, NUDT16, OPRM1, PIGY, PKP4, PPARD, PRDM2, PRM1, PZP, SERPINE1, SERPINH1, SH3BP1, SLC26A6, SLFN11, SOCS6, SPINT1, STK11, SYT9, TRIM28, VTN, XPC, YEATS2, ZFYVE28

Column: NIHMS1554664-supplement-Sup_DataSet_6.xlsx-GO_Astro_ALS-Unnamed_107
Genes (46): ABAT, ACVR1C, ADAM8, ALDH5A1, AMACR, AQP7, BAG3, BAIAP2, CCL19, CENPX, CPE, CRYGD, DCHS1, EZH2, GAST, HYOU1, IL12A, ITM2B, KAT6B, KCNA6, KIF14, KIF5B, KLHDC3, MDK, MEAF6, MED1, MMP17, OSBPL2, PDGFRB, PKIA, PLK3, PPAT, RNF180, RUVBL1, SESN2, SHKBP1, SLC26A8, SLC9A4, SPAM1, SPP1, STX6, SYT5, TMEM108, TP53, TRIOBP, ZBTB17
